Paper: PMC12478934
Source: Rummagene, which extracts columns of genes from supplementary tables. Genes are given as human symbols even where the study used another organism, and not in the table's order.

Column: pone.0333556.s001.xlsx-S3-Ferroptosis_Associated_Genes
Genes (971): PDSS2, RAB13, TFCP2L1, ASXL2, RPL5, IDH2, HMGB3, CHMP5, TRIM36, YBX1, GOT1, MRPL19, PIM1, YTHDF2, OGT, TRIM54, AKT1, ERCC6, ISYNA1, HACE1, ANP32B, LACTB, RPS15, RNF113A, PRNP, MAP3K5, KRT2, PRRX2, ALDH3A2, MYCN, YWHAB, PRPF8, SLC7A11, GRK4, OTUB1, GSTZ1, MAP1LC3B, G6PD, P4HA1, KRT5, EIF2AK3, MAL2, PDIA3, RPS2, FOXI3, CTNND1, SLC12A5, PFN2, GPX3, ATL1, NTRK1, SIRT6, HNRNPA1, MAT2A, ELAVL1, PSAP, H1-10, IGF2BP3, OTUD1, KDM5C, AIFM2, H1-1, CX3CL1, SNRPD2, ITGA6, ATG16L1, MYL12A, GUCY1A1, TPM3, ACTB, ABCA4, ACSF2, TUBA1A, CARS1, PPP1R1A, KRT16, ATP5F1B, ZFP36, SAT1, SH3BGRL3, STC2, PROM2, ATG7, PNO1, KDM1A, TEX264, SLC47A1, ALKBH5, CCL5, PPARGC1A, CALCOCO2, POLE2, ACO1, SHH, MAP1LC3A, GATA3, NAMPT, CHEK2, KHDRBS1, MFGE8, ACSL3, CDK1, TPM4, ASCL4, APEX1, LPIN2, LRFN5, ALG3, NLRP2, CUL4B, FABP4, SLC39A14, FADS2, TIMP2, FASN, HP, YTHDC1, PGAM1, ADCY10, EEF1A1, GLS2, FUS, TCEA1, MCU, UTP11, IDO1, YTHDC2, RPL36A, PGD, COPB2, PPARA, LDHB, UGT1A6, RPL38, HSP90AA1, INSR, ACTC1, GCN1, SLC11A2, IRF8, KRT6A, H2AC21, ZSCAN25, PEBP1, ELOB, FGF21, SERPINB12, FZD7, PRDX6, ATP5F1A, NF2, KPRP, BRD4, HADHA, ATM, RPS27A, SLIRP, ATG5, ITGB8, H2AX, SKP2, RPS7, CD276, HNRNPC, LIFR, CCT3, PSMA1, PTEN, DECR1, FABP1, STK11, KRT9, HSBP1, USP44, TMEM164, ATF6, RPL30, CST4, RBM15, EFTUD2, KRT19, SNCA, RUVBL1, RPL24, MIOX, GSK3B, DHODH, NAP1L4, ARG2, PHKG2, CFL1, MDH2, CENPF, PFDN6, NFS1, PLAUR, FFAR2, RACK1, USP7, BTN3A1, RPL10, TBCA, HRNR, PRKCB, SSBP1, KRT14, SLC27A4, MYC, OGDH, CRIM1, FXN, CHMP1A, LGALS1, FAM120A, EIF2AK4, ACTBL2, DAZAP1, GDPD5, TIMP1, YY1, CKB, PSMD8, STEAP1, GALNT14, MARCHF6, TECR, SOD1, ANO6, TGFB1, IDH1, GFRA1, CAD, ID3, ARPC1A, MGST1, ITIH3, GNB3, EGLN1, RNF182, BCAR3, FLT3, NGB, KRT6B, YTHDF3, TYMS, CTNNB1, TBK1, FSCN1, SNRPA1, CAPG, PCBP3, UBE2N, FGFR1, ABCB10, CISD3, TRIM3, GNAS, RSL1D1, KBTBD3, NACA, RUNX3, MSRB3, TSKU, EIF4A1, CEACAM5, FGFR4, DHX9, ACVR1B, PANX1, CHMP6, MYH9, SP1, CDO1, EPHA2, DLST, SOCS2, ATIC, LPIN1, PKN2, ACSL4, ZRANB1, RBM10, H1-4, NAP1L1, CFTR, TTC7B, MUC20, C1QBP, LRPPRC, STAT3, FOXO1, TFRC, SPTLC1, MYB, JUN, JAM3, PDIA6, HCAR1, PSEN1, ANKHD1, MT1G, ANXA1, SIRT1, HAMP, POLR2B, LGMN, PLIN2, EHHADH, GSS, GGT1, GPX1, ISCA2, OTUD6A, GPI, DECR2, AR, SOX15, RPL26, ACSL5, ZEB1, UBE2L3, RHOT1, RPS10, PDCD1, LAMP2, SLC25A13, TNPO1, ABCC1, TPD52L2, HMGCS1, RPL8, MBOAT7, CERS6, TRPM4, ANXA3, AKR1C1, BACH1, LGALS3, SLC35F2, ATF4, SPI1, VDAC3, RBBP7, NSUN5, CST1, SQLE, NQO1, PDIA4, KAT5, CYLD, PCDH20, VIM, AHCYL1, PCBP2, COPG1, TALDO1, EIF4H, KRAS, VCP, HMGN1, METTL3, GSTP1, NOX1, YWHAZ, MALT1, HSPA8, CTSB, BECN1, ALDH1L2, HNF4A, RBMX, CS, FBXW7, MYL6B, FARSB, STOM, RPS6, BCAP31, TNFAIP3, HDDC3, CBS, GCH1, PARK7, SOCS1, MPO, BSG, ALOX12, UBE2J2, PCSK6, NOTCH2, C1QL3, PYCR1, GPD2, ACADSB, BCAT2, ABCF3, CP, USP35, NKAP, ATP5MC3, SMC3, FDX1, USF2, TGFBR1, CLTB, GPX4, LTBP4, CSRP2, PGAM5, RCN2, COPB1, HDLBP, RPS13, CTSA, COQ2, MUC16, ITGB5, MELTF, UBE2D2, MEN1, ELOC, SESN2, MTCH1, CDCA7, SGK2, SELENOP, CYGB, POU6F1, MITD1, USP11, TXNRD1, ALYREF, S100A4, MDM2, ATF3, KRT1, NOL10, FXYD6, SEC24B, SPAST, EWSR1, TRPV1, ACTR1B, GSTM3, ALOX15, DNAJA1, UBE2D3, CD44, MTOR, DDIT4, TUBB4A, SNRPC, ARCN1, MAPT, TRIM69, BAP1, MAPK8, RIPK1, HECW1, AKR1C3, BEX1, SF3B2, DNAJC9, NFKBIA, ANKRD1, TUBA4B, AMER1, PLXNB2, CCT6A, SQOR, SNAP29, ACTR2, PRMT3, SNRPA, C8orf76, CEBPA, H1-2, FGF4, MDH1, SCARA5, NAP1L5, NET1, PDK4, APOL3, FDFT1, LTF, UBA1, FMR1, METTL16, HELLS, LTBP2, RNF31, STUB1, CD36, VDAC1, FUNDC1, PARL, SIGLEC9, CISD2, NGLY1, GRN, ASAH2, SOX2, HSPA9, TAF15, CDK14, UBE2O, ITCH, KEAP1, G0S2, KLF11, RPL15, FXR1, CIRBP, SUMO1, ULK1, HNRNPA2B1, NUDCD1, CDKN2A, TRIM7, FHL2, UBR2, ANXA4, ANXA5, HK2, WBP11, AKR1C2, PCSK9, SNAI2, VAPA, COPE, PDGFRB, ATF2, YWHAE, CNTNAP4, KDM3B, ACACA, TLR4, ABCB6, XRCC5, PCMT1, CYB5R1, PCNA, SELENOK, RPL7A, SQSTM1, EMP1, HIVEP3, TNF, POLR2E, COX4I1, RPL7, NOX4, HNRNPM, HNRNPA3, ERH, RBMS1, HUWE1, TRIM11, KLF15, LASP1, MMP2, SPARC, EIF5, ENO2, CDKN1A, SND1, SLC40A1, ALOX12B, DNAJA2, DLD, PIR, NLRP3, TP53, NR1H4, MMD, FOXK1, HTR1D, NFE2L1, XBP1, BNC1, GABARAPL1, SETDB1, CTH, CA9, CASK, TRIM6, ERBB2, CCDC124, ALOX5, FOSL2, LDHA, FKBP2, STC1, HMGB1, RPS4X, CPS1, PM20D1, WWTR1, CCT4, CASP8, PRDX1, DKK1, EP300, SREBF1, SPHK1, TRIM26, TFR2, MCM5, TXN, PLXNA4, PROK2, ABRAXAS2, DCD, SPINK2, MAGED2, ME1, IBA57, QSOX1, SPC25, TNFRSF19, ASXL1, PRKCSH, KRT10, CDH2, FOXN4, HECTD3, RPA3, H1-5, SLC2A12, KPNB1, ECH1, G3BP1, TFAP2A, SMG9, TIGAR, HNRNPD, WDR5, EFEMP1, SNRPD1, CBX5, HAT1, TAGLN, DUT, TRPV4, GCLM, DCAF8, YAP1, PRMT7, ZNF350, HJURP, ARMC5, CTSZ, AIFM1, FOXI2, NLRP7, RUVBL2, PRKAA1, PHB1, DNAJC7, SLC25A10, PSME1, TRIM59, ACSL1, BNIP3L, SERF2, NAT10, DDB1, TRIM21, HLF, SYVN1, ID1, HIF1A, DPP4, PHGDH, CUL4A, RPL34, RPS3A, SENP1, FTMT, CPLX2, SCGB1D2, HSP90B1, PTBP1, HSPA5, SLC39A7, LPCAT3, RB1, ADIPOR1, ATP6V1E1, PRC1, HMGCR, OTUD5, DDR2, MAP1LC3C, HSPG2, ALOX15B, RUFY3, TGFB2, CBX3, CRYAB, IGFBP7, KLF2, IL6, GNB1, ALDH1A3, STING1, HMGCL, HILPDA, SEMA5A, STEAP3, SLC6A14, POR, PKM, KRT17, ANO1, LRP8, PYM1, SPP1, TPM1, RPLP2, MYH16, EMC2, SNU13, FOXC1, COXFA4, AGPS, PTGS2, SETD7, MEX3A, CYBB, SAT2, LPIN3, TRIM28, ALDOA, FPR2, DPEP1, DNMT1, YWHAG, APP, CCT8, ATP6V1C1, CELF2, CD82, MBTPS1, SHC1, FOXA2, MAP4, WDR76, TXNL1, KIAA1614, NDUFS7, REST, SLC27A5, YTHDF1, RTL1, BMAL1, H4C1, METTL14, APOC1, SCD, RPS23, SRSF8, IFNG, SMARCA4, NPEPPS, PRMT9, DNAJB6, BGN, CASP6, CSTA, HCFC1, VDAC2, TMED10, AIM2, ALB, FANCD2, H2AC1, H2BC12, BRAF, SPCS2, NPM1, GCLC, USP14, UFL1, HMOX1, CREB1, CDC42, LONP1, SNRPF, FHOD1, UCHL5, RPS6KB2, ANP32A, HDAC10, H1-3, SLC31A1, DPP9, TYRO3, EZH2, SLC1A5, HCFC2, EPAS1, SNRPB, RBX1, WTAP, MUC1, AHCY, TUBA1B, RB1CC1, DIAPH3, PROX1, MAD2L2, SLC3A2, PRDX2, TF, SPRR1A, YY2, ABCC5, TUG1, CUL9, RUFY1, FTL, FKBP3, MIF, AURKA, ACSL6, YME1L1, TMED8, KSR2, CD59, USP10, SLC11A1, HADHB, ALDH7A1, DUSP26, RPSA, CYP24A1, KPNA2, MYOF, STYK1, PRKAA2, RPS12, PDE10A, PLTP, EEF2, EIF3H, CNBP, UCHL3, TRIM46, ADAM15, VAPB, SHARPIN, COPG2, FBLN1, IREB2, SIAH2, IL4I1, BANF1, PEDS1, ADSS2, GPX2, IRF1, RELA, PCDH7, BAMBI, COMMD10, COX5B, MDM4, XRCC6, SLC25A31, SOD2, PGRMC1, NFKB1, ALDH1L1, SLC38A1, NCOA4, GPM6A, ZNF8, CIAO2A, PAQR3, BIRC5, GJA1, MYH10, KDM4A, FAT1, CIAO1, ENO1, ANXA2, PGK1, AMBRA1, KLHDC2, BNIP3, TTBK2, MEF2C, LANCL2, HIPK3, RETREG1, COPZ1, GOLGA4, CDC25A, MYO9B, CHAC1, RPL13A, PPIF, DPYSL2, PLA2G6, C19orf12, ALAS2, FBXO31, CTSE, PCBP1, CISD1, IGF2BP1, ETV4, FH, NOLC1, DLX2, GABPB1, RPLP0, NEDD4, LCN2, KLB, NEDD4L, HSPB1, ETFA, TBC1D5, TAX1BP1, ALDH1A1, ZC3H13, TXNIP, KRT18, SF3B1, EGFR, C1QTNF6, PCDHB14, CCT5, UBE2G2, HTR2B, DUOX1, SIRT3, CD274, NFE2L2, FASTKD4, FTH1, UCHL1, SLC39A8, HNRNPL, IL1B, HPCAL1, COX7A1, NNT, CDH4, SMARCB1, HSDL2, RBBP4, ESR1, CEP290, RPS3, TRPM7, TES, VIRMA, RPA2, MAFG, CTNND2, STOML2, MAPK1, FOXK2, COPA, SLC38A5, CAV1

Column: pone.0333556.s001.xlsx-S4-Black_Module_Genes
Genes (298): SAT1, DCAF8, GPR183, SMIM15, NSMAF, ZCCHC10, CDK5RAP2, CCT5, B2M, NIP7, RNF130, PRDX1, DEGS1, ACTR2, SH3GLB2, COMMD8, GPNMB, PAK1IP1, KLHL2, TARS1, PRNP, SDR39U1, GPRASP1, SLC44A2, FUCA2, PTCH1, GNA13, SNX2, SYNGR1, ARHGAP35, RBM28, ABI1, MANBA, MOB1A, CLP1, LY96, NUDT5, CCT2, IL11RA, ORMDL2, CACNB1, CBFB, NARS1, GDI2, ACTR3, IKZF4, ME2, CALCOCO1, PPIA, ARPC3, ADD1, NAV2, GCNT1, PDCD2, PRPS2, SGK3, CISD2, OSTC, WDTC1, SLBP, NRAS, CYB5R4, DCK, PYROXD2, RERE, MAPRE1, PPT1, GABPB1, HNRNPK, SLC25A24, FASN, BMP2K, RP2, TXNDC9, SOD2, SERPINB8, FAM91A1, MFSD1, ATP1B3, SNX6, DBR1, CDK7, ATP6V1D, RARRES1, SRSF3, IFNGR2, R3HDM2, CAP1, SPG21, RFK, PRDM11, EMB, TBC1D17, DHX9, HACD4, RNF13, CBX7, GNS, CREG1, PLXNA3, CSGALNACT2, LACTB, USP11, DDX21, GNG10, TMEM9B, TXNDC12, DIPK2A, NPC2, SMPDL3A, RNF145, MECP2, PDCD10, CLEC2B, HSPA4, CDC123, STAT5B, STX12, DUSP6, AP1AR, GNL2, OSTF1, DDR1, TMBIM6, RAB32, STARD3NL, XRN2, TOM1L2, P4HA1, CNEP1R1, PSMA1, MCUB, NUDCD3, MTMR6, CDC42, ZER1, RIT1, JKAMP, VAMP2, GTF2B, HNMT, PIGF, CHUK, ARID1B, MITD1, FOXJ2, HSPH1, CDKN3, LSS, PRKACA, CAPZA1, TMEM50A, DYRK4, ABCE1, EPHX2, MTHFD2, MRC1, ARF4, RNASEH2B, SELENOT, DRC4, GON7, GSTO1, TMEM123, FAM114A2, ABRACL, PLBD1, WASF2, PTDSS1, SQOR, SEC22B, RAP1B, SRP19, NAMPT, SNRNP40, PNPLA7, BCORL1, ARPC2, RNF138, KLHL21, HTATIP2, TOR1A, GGT7, GTF2H1, ARHGAP18, STUM, ENOPH1, LIPA, PLEKHM1, SLC43A1, AKT2, DSC2, CKLF, CYB5R5, MINDY1, IQGAP1, ATP6V1A, ATP6V0E1, UBE2A, CD58, POU6F1, ZNF468, ID2, MCMBP, TMEM8B, C18orf32, SDCBP, MYO5A, TUBG2, ACSL4, CTBS, GNAI3, C14orf119, SLC31A2, FN3K, GALNT1, TLR4, TNRC6C, TWF1, CIAO2A, NIFK, PSEN1, AP1S2, SLC27A1, PSMA4, RBFA, CLEC4A, COPB2, C1orf54, AP3B1, ARPC5, UBLCP1, WDFY1, CLCN6, BST1, DERA, DNAJA1, RAB8B, EFR3A, RAP2A, RIPK2, ATP6AP2, OPN3, MAVS, PIGZ, AMD1, HEXB, MAT2B, GLIPR1, GLA, NCK1, SLC41A2, RECQL, COPB1, PNN, PUS3, HNRNPC, GTF2E2, SERPINB1, HPRT1, TPMT, PRCD, RGP1, PPP2R3C, CMTM6, TPK1, VPS26C, DRAM1, RAB9A, BCL10, SAMD4B, ATG3, EVI2A, LYPLA1, PAPSS1, ZHX2, HOXA3, JAKMIP3, SCMH1, DAZAP2, HMGN4, IGSF6, GSKIP, CEP68, IQSEC1, CLIC1, MPP1, ECHDC2, CREBL2, SNX10, TM9SF2, MTMR3, SLC25A5, RDH11, C5orf15, SNAP23, ERP44, XRCC5

Column: pone.0333556.s001.xlsx-S6-Hub_Genes; pone.0333556.s001.xlsx-S7-Gene; pone.0333556.s001.xlsx-S8-Gene; pone.0333556.s001.xlsx-S9-Gene
Genes (8): LACTB, SAT1, SOD2, CISD2, MITD1, NAMPT, PRNP, FASN

Column: pone.0333556.s001.xlsx-S10-Gene
Genes (5): NAMPT, SAT1, PRNP, FASN, SOD2
